Paper: PMC9106065
Source: Rummagene, which extracts columns of genes from supplementary tables. Genes are given as human symbols even where the study used another organism, and not in the table's order.

Column: ijms-23-05167.nxml--CSC_Marker_s_and_or
Genes (8): ALDH1A1, CD44, ITGA6, KRT17, NUSAP1, PROM1, SOX2, TFF2
